Paper: PMC8152090
Source: Rummagene, which extracts columns of genes from supplementary tables. Genes are given as human symbols even where the study used another organism, and not in the table's order.

Column: 13059_2021_2378_MOESM3_ESM.xlsx-Table_S2-Unnamed_1; 13059_2021_2378_MOESM3_ESM.xlsx-Table_S3-Unnamed_1
Caption: measuring the cohesiveness of predicted TADs. DBI: percentage of TADs with significant Davies-Bouldin index (**Table S1a**)  Additional file 3 Supplementary_tables.xlsx. An Excel file containing Tables S1-3. Each spreadsheet tab includes table name and legend in the top rows
Genes (559): ALX3, ARGFX, ARNT2, ASCL1, ATF2, ATF3, ATF4, ATF6, ATF7, ATOH7, BACH1, BACH2, BARHL1, BARHL2, BARX1, BARX2, BATF, BATF3, BCL6, BCL6B, BHLHE22, BHLHE23, BHLHE40, BHLHE41, BSX, CDX1, CDX2, CDX4, CEBPA, CEBPB, CEBPD, CEBPE, CEBPG, CENPB, CLOCK, CREB1, CREB3, CREB3L1, CREB3L4, CREM, CTCF, CTCFL, CUX1, CUX2, DBP, DLX5, DLX6, DMRT3, DMRTA2, DMRTC2, DPRX, DRGX, DUX4, DUXA, E2F1, E2F2, E2F3, E2F4, E2F6, E2F7, E2F8, EBF1, EBF3, EGR1, EGR2, EGR3, EGR4, EHF, ELF1, ELF2, ELF3, ELF4, ELF5, ELK1, ELK3, ELK4, EMX1, EMX2, EN1, EN2, EOMES, ERF, ERG, ESR1, ESR2, ESRRA, ESRRB, ESX1, ETS1, ETS2, ETV1, ETV2, ETV3, ETV4, ETV5, ETV6, EVX1, EVX2, FERD3L, FEV, FIGLA, FLI1, FOS, FOSL1, FOSL2, FOXA1, FOXA2, FOXA3, FOXB1, FOXC1, FOXC2, FOXD1, FOXD2, FOXE1, FOXF2, FOXG1, FOXH1, FOXI1, FOXK1, FOXK2, FOXL1, FOXN3, FOXO3, FOXO4, FOXO6, FOXP1, FOXP2, FOXP3, GABPA, GATA1, GATA2, GATA3, GATA4, GATA5, GATA6, GBX1, GBX2, GCM1, GCM2, GFI1, GLI2, GLI3, GLIS1, GLIS2, GLIS3, GMEB2, GRHL1, GRHL2, GSC, GSC2, GSX1, GSX2, HAND2, HES1, HES2, HES5, HES6, HES7, HESX1, HEY1, HEY2, HIC2, HIF1A, HINFP, HLF, HLTF, HMBOX1, HNF1A, HNF1B, HNF4A, HNF4G, HOXA1, HOXA10, HOXA13, HOXA2, HOXA4, HOXA5, HOXA6, HOXA7, HOXA9, HOXB13, HOXB2, HOXB3, HOXB4, HOXB5, HOXB6, HOXB7, HOXB8, HOXB9, HOXC10, HOXC11, HOXC12, HOXC13, HOXC4, HOXC8, HOXC9, HOXD10, HOXD11, HOXD12, HOXD13, HOXD3, HOXD4, HOXD8, HOXD9, HSF1, HSF2, HSF4, IKZF1, INSM1, IRF1, IRF2, IRF3, IRF4, IRF5, IRF6, IRF7, IRF8, IRF9, ISL2, ISX, JDP2, JUN, JUNB, JUND, KLF10, KLF11, KLF13, KLF14, KLF15, KLF16, KLF17, KLF2, KLF3, KLF4, KLF5, KLF6, KLF9, LBX1, LBX2, LEF1, LHX1, LHX2, LHX5, LHX6, LHX9, LIN54, LMX1A, LMX1B, MAF, MAFA, MAFF, MAFG, MAFK, MAX, MAZ, MEF2A, MEF2B, MEF2C, MEF2D, MEIS1, MEIS2, MEIS3, MEOX1, MEOX2, MGA, MITF, MIXL1, MLX, MLXIPL, MNT, MNX1, MSANTD3, MSC, MSGN1, MSX1, MSX2, MTF1, MXI1, MYB, MYBL1, MYBL2, MYC, MYCN, MYF5, MYF6, MYOD1, MYOG, MZF1, NEUROD1, NEUROD2, NEUROG1, NEUROG2, NFAT5, NFATC1, NFATC2, NFATC3, NFATC4, NFE2, NFE2L1, NFIA, NFIB, NFIC, NFIL3, NFIX, NFKB1, NFKB2, NFYA, NFYB, NFYC, NHLH1, NHLH2, NKX2-2, NKX2-3, NKX2-5, NKX2-8, NKX6-1, NKX6-2, NKX6-3, NOTO, NR1D1, NR1D2, NR1H4, NR1I2, NR1I3, NR2C1, NR2C2, NR2F1, NR2F2, NR3C1, NR3C2, NR4A1, NR4A2, NR5A1, NR6A1, NRF1, NRL, OLIG1, OLIG2, OLIG3, ONECUT1, ONECUT2, ONECUT3, OSR1, OSR2, OTX1, OTX2, OVOL1, OVOL2, PAX1, PAX3, PAX4, PAX5, PAX6, PAX7, PAX9, PBX1, PBX2, PBX3, PDX1, PHOX2A, PHOX2B, PITX1, PITX2, PITX3, PKNOX1, PKNOX2, PLAG1, PLAGL2, POU1F1, POU2F1, POU2F2, POU2F3, POU3F1, POU3F2, POU3F3, POU3F4, POU4F1, POU4F2, POU4F3, POU5F1, POU5F1B, POU6F1, POU6F2, PPARD, PPARG, PRDM1, PRDM4, PROP1, PROX1, PRRX1, PRRX2, RARA, RAX, RAX2, RBPJ, REL, RELA, RELB, REST, RFX1, RFX2, RFX3, RFX4, RFX5, RFX7, RHOXF1, RORA, RORB, RORC, RREB1, RUNX1, RUNX2, RUNX3, RXRB, RXRG, SCRT1, SCRT2, SHOX, SIX1, SIX2, SMAD3, SMAD5, SNAI1, SNAI2, SNAI3, SOHLH2, SOX10, SOX12, SOX13, SOX14, SOX15, SOX18, SOX2, SOX21, SOX4, SOX8, SOX9, SP1, SP2, SP3, SP4, SP8, SP9, SPDEF, SPI1, SPIB, SPIC, SREBF1, SREBF2, SRF, SRY, STAT1, STAT3, TBP, TBR1, TBX1, TBX15, TBX18, TBX19, TBX2, TBX20, TBX21, TBX3, TBX4, TBX5, TBX6, TBXT, TCF3, TCF4, TCF7, TCF7L1, TCF7L2, TCFL5, TEAD1, TEAD2, TEAD3, TEAD4, TEF, TFAP2A, TFAP2B, TFAP2C, TFAP2E, TFAP4, TFCP2, TFDP1, TFE3, TFEB, TFEC, TGIF1, TGIF2, TGIF2LX, TGIF2LY, THAP1, THAP11, THRB, TLX2, TP53, TP63, TP73, TWIST1, UNCX, USF1, USF2, VAX1, VAX2, VDR, VENTX, VEZF1, VSX1, VSX2, XBP1, YY1, YY2, ZBED1, ZBTB12, ZBTB14, ZBTB18, ZBTB26, ZBTB32, ZBTB33, ZBTB6, ZBTB7A, ZBTB7B, ZBTB7C, ZEB1, ZFP42, ZFP57, ZIC1, ZIC3, ZIC4, ZIC5, ZKSCAN1, ZKSCAN5, ZNF135, ZNF136, ZNF140, ZNF143, ZNF148, ZNF16, ZNF24, ZNF263, ZNF274, ZNF282, ZNF317, ZNF341, ZNF354C, ZNF382, ZNF384, ZNF410, ZNF449, ZNF460, ZNF528, ZNF652, ZNF682, ZNF684, ZNF740, ZNF75D, ZSCAN29, ZSCAN4
